Paper: PMC8990073
Source: Rummagene, which extracts columns of genes from supplementary tables. Genes are given as human symbols even where the study used another organism, and not in the table's order.

Column: 41467_2022_29526_MOESM7_ESM.xlsx-SuppFig2j-Unnamed_1; 41467_2022_29526_MOESM7_ESM.xlsx-SuppFig2j-Unnamed_7
Genes (7): CCL2 CLDN1 CX3CL1 ICAM1 IFITM1 IFITM2 PARP9
